Source: Rummagene, which extracts columns of genes from supplementary tables. Genes are given as human symbols even where the study used another organism, and not in the table's order.

Genes (202): SFT2D1, SGSM3, TSPYL2, BANK1, HSPA5, PFKP, YBX1, CNN2, SMARCA5, ALCAM, GPR137B, NCOA2, KLHDC8B, B2M, FRMD3, PARP14, NR1H2, GMIP, NUDT4, SACM1L, PTK7, MARK3, BAZ2A, CLEC4E, IFI6, RAP1B, UACA, TBC1D1, NIPAL3, LYPLAL1, DICER1, CNN1, CMC2, SANBR, SSH2, EPSTI1, PRR7, TADA3, ST3GAL4, NAMPT, UBE2L6, IFT57, FKBP5, RPAP3, ITGA5, SLC44A1, OPA1, BET1, ATP5MJ, MGST3, FAH, NPL, SAMD14, ISCU, LCA5, HDLBP, TMEM258, PBXIP1, DCK, CD84, CSGALNACT2, CREBBP, PABPC1, PRMT2, SMTN, DMAC2L, PRIMPOL, RABGAP1, RPS27L, HABP4, PF4V1, MLLT3, CA1, SMIM5, PLXNB3, GRSF1, ACTN4, STXBP3, GRK6, PMS1, PREX1, RAP1A, ANXA3, CCDC90B, LSMEM1, BLOC1S6, RNPEPL1, CPD, ARAF, BEX3, RTN1, DYTN, XPO6, STARD3, CNTROB, ATL1, CSRP1, STAU2, C1orf21, UBA1, SETD2, PHACTR2, AP1S2, S100A9, ANKS1A, MYL12B, UBE2Q2, MEPCE, DGKD, LINS1, CDC42SE2, IFITM3, THEM5, ATP5F1D, PARP6, ACSL1, CLTA, SERPING1, CALM2, BBX, GSN, ZNF438, UBE2K, PCMTD1, SOD1, SPAST, LAMB2, GNAO1, TNFSF13B, ASAP1, ABCC5, PSMC5, CD163, RALY, PHC2, DAD1, NFKBIA, CAMK2D, ATP5MK, KLF6, TMEM45A, GTF3C1, ATP5MG, YBX3, H2BC15, MAGOHB, RAB3GAP2, UBE2B, STRADB, MCL1, ZMIZ2, KRAS, SVIP, ATP2A3, SEPTIN4, NUSAP1, VSIR, ATP6V1F, DCUN1D4, MPC1, AKIRIN2, VAPA, FHL2, TGFBR2, HSPB1, LAPTM5, IRAG1, LTF, POLR3G, TPCN1, RESF1, CHRNA2, SMAP2, TTC33, MAP7D3, PPP2CB, CD82, SRSF3, DUSP1, STK39, CDV3, WFDC1, GRB10, ANTXR2, ARL8B, SORL1, PPM1M, RGS9, MKNK1, SYK, TEX9, BROX, PI4KA, CST7, IFT25, CAV2, CCDC82, RPS5, SORT1, TMEM167A, STAT5B, ZMYND12
Column: mmc3.xlsx-Table_S2A-Table_S2A_-_Biomarker_RNA_Panel_Glioblastoma_versus_Brain_Metastasis_plus_Multiple_Sclerosis_Related_to_figure_1
Caption: 157 with an AUC of 0.81 (95% CI, 0.74–0.89; p < 0.001; Figure 1B; **Table S2**)  Table S2. Biomarker RNA PanelsBiomarker RNA panels of the classification algorithms. Indicated for each biomarker panel are included the Ensembl IDs, HGNC symbols, and gene descriptions

Genes (202): LINS1, LAMB2, CREBBP, RPS27L, TBC1D1, RPS5, KRAS, PPM1M, HDLBP, DCUN1D4, BANK1, TSPYL2, CST7, H2BC15, XPO6, PRMT2, STAU2, TEX9, CALM2, UBA1, STRADB, ST3GAL4, GRSF1, NAMPT, FAH, BROX, DAD1, TMEM167A, NR1H2, SLC44A1, GSN, RESF1, DUSP1, THEM5, UACA, SOD1, RNPEPL1, SMIM5, IRAG1, GNAO1, HABP4, NCOA2, ABCC5, ATP5F1D, SORL1, PBXIP1, PARP6, CD84, MGST3, VSIR, BAZ2A, LTF, PF4V1, CNN1, GMIP, MYL12B, ALCAM, YBX3, PMS1, AP1S2, RALY, PRIMPOL, TTC33, B2M, PSMC5, DMAC2L, PHACTR2, KLHDC8B, CCDC90B, CLEC4E, DCK, CMC2, DYTN, GRK6, SYK, CPD, IFI6, PARP14, TMEM258, STAT5B, ANTXR2, IFITM3, SANBR, BET1, SGSM3, SVIP, BBX, ATP2A3, LSMEM1, MKNK1, PI4KA, CHRNA2, GTF3C1, MPC1, RPAP3, CNTROB, NPL, NUSAP1, SACM1L, STARD3, ATL1, FKBP5, UBE2K, UBE2B, SPAST, CA1, TMEM45A, CSRP1, GRB10, DICER1, MAGOHB, KLF6, SETD2, IFT25, POLR3G, ACSL1, ACTN4, IFT57, FRMD3, ATP5MJ, PTK7, ZMYND12, ANKS1A, HSPA5, STK39, PRR7, UBE2L6, UBE2Q2, RAP1A, SMTN, SMAP2, NIPAL3, SAMD14, SFT2D1, PCMTD1, ITGA5, TXNIP, STXBP3, RABGAP1, PABPC1, LCA5, CD163, OPA1, SMARCA5, BLOC1S6, PLXNB3, TNFSF13B, NFKBIA, EPSTI1, PHC2, S100A9, CNN2, PFKP, ANXA3, WFDC1, FHL2, ARL8B, ATP5MG, PREX1, ZMIZ2, CSGALNACT2, RAP1B, LAPTM5, CLTA, MAP7D3, TGFBR2, ZNF438, ISCU, ASAP1, PPP2CB, GPR137B, TADA3, BEX3, RAB3GAP2, AKIRIN2, ATP6V1F, TPCN1, CD82, RTN1, CDC42SE2, YBX1, RGS9, C1orf21, SORT1, SERPING1, CAV2, SSH2, SRSF3, NUDT4, CDV3, CAMK2D, DGKD, MLLT3, CCDC82, MARK3, VAPA, MCL1, ARAF, MEPCE, LYPLAL1, ATP5MK, HSPB1
Column: mmc3.xlsx-Table_S2A-Unnamed_1

Genes (331): TADA3, ATP6V0A1, CALM2, SGSM3, RYR2, ABCC5, MAF1, MLEC, RRAS, ZMIZ2, PARP14, CTNNA1, RPS26, FTH1, LIG1, ACCSL, USP7, TNPO1, CUL3, CDV3, CBFB, SERINC1, NPC2, CDS2, GLYATL2, CUX1, RAB10, PHC2, ANKS1A, RPS27L, LEF1, CTSW, NAPG, CALU, CDK17, HSPA5, CLEC4E, ACSL1, TNFSF13B, GADD45A, PRTFDC1, ARF5, ATL1, GNAO1, DNAJA1, GRB10, BANK1, ARL8B, RBM27, FKBP5, RPL41, IFI6, RALY, OSBP2, MCL1, NUDT4, SACM1L, SYK, CD163, SMTN, BBX, UACA, IL16, INPP5K, VPS8, RILPL2, PKHD1L1, NID1, MAGOHB, CPD, MGST3, TPCN1, VEPH1, MAP7D3, RNF24, HTRA2, TRIP12, YBX3, ATRX, PTPN11, LRP10, MYOM1, SANBR, PLPP5, FHL2, HSPB1, RAP1GDS1, PFKP, BCAP29, IRF7, DENND6B, ATP5F1D, BET1, MMRN1, DBNL, OAS1, CRYM, STXBP2, C1orf87, GMIP, ANXA3, TBC1D17, CD2AP, UBE2L6, ARHGAP17, API5, ZDHHC12, DMAC2L, ARGLU1, DYTN, DDX50, COL6A3, JMJD8, LIPH, TTC33, LDAF1, IRAG1, MLLT3, PPM1G, EIF2AK2, MAP3K5, TEX9, BEX3, CNN1, ATP6V1C1, ATP5MJ, CNOT1, DHX30, SNAP29, SORT1, SYNCRIP, ALCAM, FAH, COPS3, CAPN11, AKR7A2, HSPD1, MITF, ATL3, THEM5, IL7R, VGLL4, NELL2, CARD16, CNN2, UBA1, HABP4, UBC, NAMPT, CCDC18, NR1H2, TMF1, AKIRIN1, DEFA3, SF3B4, DDB1, P4HB, PDIA3, OGA, BABAM2, GTF3C1, HEMGN, RABGAP1, ATP5MG, NIPAL3, NCKIPSD, LMNA, RTN1, RBMXL1, ISCU, CCAR1, CENPK, GCN1, ACAP2, KLF6, UBXN4, PDE7A, ZC3H14, UBE2B, ZMYND12, SLC44A1, BIRC2, SRGN, IFT57, CCDC90B, YBX1, RAC1, CAV2, CTSD, GPI, H2BC15, ALAS2, STXBP3, TNRC6C, DSTN, ABHD4, ATP6AP1, ITGA5, LTB, CSGALNACT2, TMED4, PI4KA, IFITM3, EPSTI1, SEPTIN4, MYO5A, RO60, LAPTM4B, GRK6, PRKAB2, CD82, NAPA, STK39, BROX, KDM5A, FTL, LRPPRC, STAU2, TSPAN14, MOB1B, MKNK1, LMO2, F2R, ANTXR2, SFT2D1, MAPRE1, PCTP, SOD1, CALM1, CBX3, KATNAL1, MAN1A1, GRB2, CSRP1, GALNT1, PARVB, AKAP9, PARP6, PCMTD1, STAT5B, MMP1, SSR4, KLHDC8B, ST3GAL1, SERPING1, FADS1, STIM1, PROS1, CNTROB, PDE2A, NBDY, DNAH12, HPSE, SMC4, UBAP2, NTAN1, PLOD2, RSPH9, TOM1L2, IRF2, LANCL3, NSA2, DCK, HNRNPAB, IFI27L2, GRSF1, RNF168, DPP9, CDK16, TBC1D9B, TSPAN13, JAM3, TMEM45A, PPP4R3A, CST7, EMC2, TMEM63A, SEM1, MED16, DGKD, RTCA, SUZ12, CD96, ATP6V1F, RBM23, PABPC1, WASF2, CD69, MAN2A1, CA1, ENTPD5, VAMP7, PREX1, CTCF, ASAP1, JAK3, CMTM3, UBE3B, SIAE, AFAP1L2, COTL1, ARMC8, WFDC1, PTK7, STAT3, CEP295, RPAP3, GTF2B, TGFBR2, AP1S2, RGS9, PSMB9, STOM, IFT25, CD84, STRN3, TALDO1, IGFBP2, PSMC5, DHCR7, SELENOT, CREM, SLC35E1, STRADB, ARIH2, PCMT1, FAM20B, P2RX1, MAP1A, SHARPIN, PMS1
Column: mmc3.xlsx-Table_S2B-Table_S2B_-_Biomarker_RNA_Panel_Glioblastoma_versus_Brain_Metastasis_versus_Multiple_Sclerosis_Related_to_figure_1

Genes (327): OGA, CST7, YBX1, IFI27L2, GTF2B, FHL2, IL7R, PTK7, BBX, RPS26, DNAJA1, MED16, RBM23, MAP1A, PDIA3, SERINC1, CTSW, SGSM3, MAN1A1, TMEM45A, HSPA5, MYOM1, MYO5A, CREM, P4HB, CNN2, RSPH9, INPP5K, ATP5F1D, WASF2, SYK, SF3B4, YBX3, IRF7, CD96, FADS1, SOD1, WFDC1, TBC1D9B, LEF1, ATRX, ATP6V1C1, ANXA3, CAV2, SERPING1, PARVB, RPS27L, DDB1, CSGALNACT2, ATL3, ANTXR2, LMO2, RALY, IGFBP2, MAPRE1, CCDC90B, LTB, NAPG, GMIP, RRAS, TMED4, VEPH1, CALU, SUZ12, LAPTM4B, PMS1, CNTROB, LMNA, IFT57, TRIP12, FAM20B, ARGLU1, LDAF1, GRB2, SSR4, RGS9, NSA2, HPSE, STXBP2, RTN1, GNAO1, STAT5B, IFT25, RNF168, PDE2A, CCDC18, PPP4R3A, ARHGAP17, DPP9, PHC2, JMJD8, KLHDC8B, API5, DNAH12, RBMXL1, PROS1, PLOD2, TADA3, COL6A3, TGFBR2, STRN3, GPI, DYTN, ABHD4, SLC35E1, MLEC, PARP14, FTL, CLEC4E, GALNT1, CDS2, BANK1, CDK16, PFKP, GRB10, IFITM3, STRADB, NIPAL3, COTL1, CD82, NTAN1, ZMYND12, SIAE, PCMT1, SFT2D1, PSMB9, ARL8B, UBE3B, TTC33, HNRNPAB, CALM2, SRGN, PRTFDC1, TSPAN13, ATP6V0A1, OAS1, BEX3, FKBP5, CD69, RILPL2, TMF1, ZC3H14, KATNAL1, ITGA5, IRAG1, SNAP29, BIRC2, EMC2, ARIH2, ABCC5, CCAR1, SACM1L, AKAP9, ANKS1A, CD163, BROX, DSTN, VPS8, PTPN11, RAP1GDS1, MAP3K5, AKIRIN1, ARMC8, MAGOHB, NR1H2, ATP6AP1, ACCSL, RBM27, KDM5A, CSRP1, ENTPD5, GLYATL2, SHARPIN, DHCR7, IRF2, CENPK, CUL3, CEP295, GRSF1, ACSL1, RAB10, PCTP, NPC2, NELL2, DDX50, CPD, FTH1, JAK3, SMTN, SANBR, GCN1, IL16, CNOT1, MMRN1, PLPP5, MMP1, STOM, MCL1, TPCN1, CDK17, ZDHHC12, NCKIPSD, HSPD1, COPS3, PCMTD1, PRKAB2, PARP6, AKR7A2, TNFSF13B, AP1S2, UBAP2, F2R, DCK, MAF1, PDE7A, CTCF, NUDT4, CDV3, CARD16, ATL1, ATP5MG, PSMC5, H2BC15, TSPAN14, CBFB, RPL41, RO60, EPSTI1, CALM1, BABAM2, DEFA3, USP7, DENND6B, LANCL3, CRYM, BET1, HTRA2, SYNCRIP, MAN2A1, VAMP7, STXBP3, ATP6V1F, BCAP29, RTCA, STAU2, UBE2B, TALDO1, CD2AP, IFI6, TEX9, STK39, DBNL, DGKD, SORT1, LRPPRC, CMTM3, PREX1, UBE2L6, MGST3, P2RX1, C1orf87, CD84, GTF3C1, ZMIZ2, MKNK1, PABPC1, NAPA, MITF, ATP5MJ, LIPH, OSBP2, TNPO1, MOB1B, CBX3, RAC1, HSPB1, CTNNA1, HABP4, RPAP3, ALCAM, THEM5, ACAP2, PKHD1L1, MLLT3, DHX30, CTSD, TOM1L2, RYR2, HEMGN, LIG1, STAT3, CNN1, ARF5, UBC, NID1, CA1, AFAP1L2, TNRC6C, JAM3, MAP7D3, KLF6, VGLL4, CAPN11, UBXN4, CUX1, LRP10, ALAS2, PPM1G, SLC44A1, EIF2AK2, RNF24, STIM1, TBC1D17, TMEM63A, FAH, PI4KA, ST3GAL1, SMC4, NAMPT, ISCU, DMAC2L, UBA1, RABGAP1, GRK6, ASAP1, UACA, GADD45A
Column: mmc3.xlsx-Table_S2B-Unnamed_1

Genes (320): CHRNA2, ZMIZ2, CAV2, RBM3, NDUFB4, RAP1B, SVIP, RPL13, NPC2, RPLP1, PI4KA, IRAK4, CD69, ACTN4, EIF1, YPEL5, SLC38A1, SORL1, KIFAP3, CLTA, ENTPD5, RPLP0, ITGA5, APPL2, NDUFB6, STK39, RGS18, UACA, GRB14, VAPA, DGKZ, PDCD10, SLC6A5, NUP98, NDUFA1, FHL2, RPS3, GPR137B, PPP1R2, SGSM3, NSA2, MGST3, VPS37A, OPHN1, ATP5MK, SSR4, ABHD4, NAMPT, RBM27, HSD17B11, PTPRN, EIF3H, STRN, CDV3, PCCB, RHEB, RPL36, DSTN, MEPCE, LSMEM1, CMC2, PRKCSH, LYPLAL1, KRAS, DCUN1D1, ASAP1, EZR, RAP1A, GCN1, BANK1, NCOA7, RPL23A, RPS15, AP1S2, CARD16, TBC1D17, H4C8, ATP6V1F, ZFAND1, HABP4, COX6B1, SAMD14, ATL1, CST7, TTC17, RPS3A, NCOA2, CBX7, NUSAP1, PRKAG2, HBQ1, IL16, RPL10A, NT5C3A, PPM1G, SH3BGRL, SMCHD1, CLEC4E, PCMTD1, RNF149, TSHZ2, B2M, CCDC90B, PF4V1, VMP1, RAB11A, PREX1, RMND5B, TMEM45A, MYL6, PUM1, GNAO1, THEM5, LDAF1, YWHAQ, H2BC15, PHC2, TSC22D1, IFT57, APLP2, SERINC1, GRK2, CDC42SE2, PSME4, CPD, RPS12, TGFBR2, PTPN11, CD226, RTCA, TMEM131, PHACTR2, RNF126, RBX1, LRPPRC, NAPG, STAT6, PBXIP1, CYLD, CLCN7, SF1, ALCAM, SSH2, BLTP2, BRD4, RPS8, CNTROB, LANCL3, PCNP, PRR7, PTK2B, TPCN1, SELL, RPL12, KLF6, OSBP2, CD74, LONRF1, MTHFD2L, BTG1, CSF3R, GTF3C1, EPB41L3, HBG2, MYL12B, MBNL3, WBP11, MYO9B, MS4A1, AQR, IFT25, KDM5A, HSP90AB1, RPL38, STXBP3, VDAC3, WDFY4, ARL8B, EIF2AK1, PCTP, PLPP5, PPP2CB, RNF19B, STARD3NL, KLHDC8B, RPL37A, AKIRIN2, RPL28, MOB1B, RPL13A, RPS18, FCMR, IFI27L2, PNISR, RPS15A, TMEM258, ANKS1A, HTATIP2, WDR26, TIMP1, KSR1, WEE1, RAB10, SYK, PTPRC, TNPO1, HBD, HSPB1, SPIRE1, BEX3, GRK6, ACSL1, RPLP2, RPL31, RPS28, SMARCA2, DUSP1, ACTR10, DAD1, CSGALNACT2, AP2S1, RPS13, RPL24, CREBBP, TRAPPC6B, TXNL1, SETD2, RPL18A, RPS5, LCN2, RPS26, VAMP7, PPP4R3A, DDX5, COPS8, ADGRE5, TNFSF13B, CALM2, CD163, STAT5B, IFNGR2, MBD5, BROX, ATOX1, RGS9, NFKBIA, BRD2, SNX1, TBC1D1, RPS29, LEPROT, RPS21, DMAC2L, OTUD5, RPL9, NOSIP, MCL1, XPO6, RHBDF2, TSPYL2, PLXNB3, LIG1, PIK3R5, IMPDH2, INPP5B, SMAP2, H2BC4, TTC33, CNN1, NUDT4, NOP53, ATP5MG, CD2AP, ITGA2, DEFA3, CANX, PSMC5, GSTM3, RPL11, FER, TAPBP, CUL3, RPS11, FRMD3, BBX, BLOC1S6, RPL19, EEF1B2, LINS1, ATP5PF, ME1, AKIP1, EPSTI1, FTL, GRSF1, SOD1, DNAJC15, NFKBIZ, RPL37, SNX9, FAU, ACER2, NUTF2, DEAF1, MAP1A, RPL23, TEX9, CD19, PDE7A, SF3B4, ITM2B, DHX30, BRK1, SIPA1, FCHSD2, LCA5, PSMD3, SERPING1, ATP5F1D, GTF2A2
Column: mmc3.xlsx-Table_S2C-Table_S2C_-_Biomarker_RNA_Panel_Glioblastoma_versus_Brain_Metastasis_Related_to_figure_1

Genes (319): SSR4, PLPP5, TNPO1, RPS3A, BRD2, PSMC5, MYL6, IL16, VMP1, DSTN, AKIP1, PCCB, CD74, COPS8, OSBP2, TIMP1, RPL24, RPL36, IFT57, ASAP1, TMEM131, MEPCE, MBD5, NFKBIA, RPS12, RPS15, PCTP, WBP11, RPS21, CUL3, NDUFB4, PSME4, KLHDC8B, RNF149, ATL1, PPP1R2, RPL38, PI4KA, RPS18, NPC2, MOB1B, COX6B1, SORL1, RPS8, INPP5B, RBM3, BRK1, GRK6, DNAJC15, LSMEM1, DUSP1, ACER2, LINS1, CSF3R, LANCL3, LDAF1, CNTROB, RPS5, STAT6, CST7, BANK1, APPL2, PPM1G, WEE1, BTG1, HSD17B11, WDFY4, EIF1, CDV3, LRPPRC, GSTM3, SLC6A5, DGKZ, TMEM258, MBNL3, ME1, RMND5B, NDUFA1, EIF3H, IMPDH2, RAP1A, RPS13, NUP98, TBC1D17, VDAC3, PRKAG2, GRSF1, NUTF2, MTHFD2L, CD19, RPL11, ZMIZ2, HBD, CREBBP, PCNP, RPL23, SPIRE1, PTPRN, STAT5B, GTF2A2, LEPROT, CALM2, EIF2AK1, GNAO1, ANKS1A, FAU, FCHSD2, DAD1, FRMD3, CBX7, OPHN1, SVIP, TTC17, PPP4R3A, FTL, CLCN7, ITM2B, SF1, LYPLAL1, APLP2, DMAC2L, RHEB, PDCD10, XPO6, RNF19B, PRKCSH, H2BC15, VAPA, CDC42SE2, DCUN1D1, LONRF1, RAP1B, SMCHD1, RPL28, AP2S1, EZR, PCMTD1, PSMD3, NSA2, TPCN1, BRD4, MAP1A, B2M, SMARCA2, ABHD4, ATP5MK, PREX1, KSR1, RPLP2, IFI27L2, TSPYL2, TGFBR2, FER, NT5C3A, SGSM3, HABP4, CPD, CYLD, ENTPD5, RGS9, RPS3, TXNL1, RPL19, MS4A1, NDUFB6, STK39, GRB14, SYK, SAMD14, OTUD5, CLTA, GTF3C1, FHL2, BEX3, ZFAND1, DEFA3, AQR, RGS18, ITGA5, SF3B4, RPL13, NOSIP, PLXNB3, CANX, SLC38A1, PPP2CB, PTK2B, BBX, HBG2, DEAF1, TMEM45A, PHACTR2, RPL9, NOP53, SERINC1, THEM5, TNFSF13B, VPS37A, SMAP2, RPS29, MGST3, CAV2, SIPA1, GCN1, RPL37A, KDM5A, PIK3R5, IRAK4, KLF6, TTC33, HTATIP2, RPL37, ITGA2, LCA5, SSH2, GRK2, CNN1, EEF1B2, SETD2, SNX9, RAB11A, RPS11, PTPN11, EPSTI1, SNX1, TEX9, RPL23A, HBQ1, RPS28, DHX30, ACTR10, TRAPPC6B, AKIRIN2, CD163, SERPING1, PUM1, HSP90AB1, BLOC1S6, PHC2, ALCAM, RPL18A, ACSL1, NCOA2, STXBP3, ARL8B, RAB10, PRR7, ATP5PF, RPL31, H4C8, SELL, NAMPT, FCMR, CMC2, TXNIP, LCN2, RNF126, ATP5F1D, NUSAP1, YPEL5, IFNGR2, CCDC90B, IFT25, KIFAP3, PDE7A, MYL12B, RTCA, STARD3NL, RPS15A, PBXIP1, NFKBIZ, TAPBP, BROX, RPL13A, ACTN4, TSHZ2, RPLP1, SOD1, ATP5MG, MCL1, VAMP7, CD69, RPS26, PF4V1, DDX5, CD2AP, LIG1, MYO9B, ATP6V1F, SH3BGRL, RBX1, NCOA7, RBM27, GPR137B, STRN, NUDT4, HSPB1, PNISR, TSC22D1, AP1S2, RPL12, BLTP2, CLEC4E, CD226, TBC1D1, KRAS, WDR26, RHBDF2, NAPG, EPB41L3, ATOX1, CSGALNACT2, UACA, PTPRC, RPLP0, RPL10A, YWHAQ, CHRNA2, CARD16
Column: mmc3.xlsx-Table_S2C-Unnamed_1

Genes (194): FLII, PFKP, ATP8A1, ADISSP, IL32, RBM23, TPCN1, SKIC3, EIF3J, USP22, FBRSL1, MKLN1, SANBR, PKHD1L1, LSMEM1, MAN2B1, DENND3, DDX60, BUD31, RGCC, PRKAB2, ICE2, DHCR7, FAM110A, ULK3, STRN3, IFT74, UBC, TNRC6C, AKR7A2, CA1, UBN1, ARAF, CHMP1A, TBC1D25, GRK6, RPAP3, COPE, H4C8, CNPPD1, IRF2, GRSF1, MACF1, COL6A3, G3BP1, MADD, KLHDC3, PTGES3, STAT3, MAGT1, PFKL, INPP5B, PLAC8, PDS5B, CCDC90B, DEFA3, THEM5, ATP5MK, HPSE, COX4I1, C1orf87, MED12, SOD1, NDUFB6, RAD23B, SCAMP2, CD84, CNN2, FBXL3, FLOT1, PARP14, DPY19L1, HNRNPAB, CCDC82, CAMK2D, CCAR1, ADD1, CHMP2B, MAT2B, INPPL1, RTN1, IFI6, RNF145, AKAP7, KATNAL1, DOCK10, NID1, AKIRIN2, AHSA1, GNA12, N4BP2L2, ANXA11, LARP4, ENO1, UBA1, MYOF, NIPAL3, SAR1A, RWDD1, PAPSS1, FKBP5, MPC1, MFNG, TUBGCP4, VRK3, STRN, PDE2A, TMEM63A, GRB2, TM2D1, RC3H2, SEM1, RIOK1, RALBP1, ACTR3, RPS27L, EMC2, NR1H2, ANKRD36C, KLF6, STK17A, TBC1D9B, STARD7, BBX, DGKD, AHCTF1, DESI1, SLC2A8, CD47, UBE3C, RAB3GAP2, ANXA3, PSMA3, UBE2G1, TBC1D22A, ZDHHC12, RARS2, CBX3, SORT1, ADH5, ITGB3BP, GASK1A, UBXN4, RNF216, GINM1, WFDC1, IFT122, TSPYL2, DICER1, PHC2, MTMR10, DMAC2L, STAT5B, LTAP1, FHOD1, CTSW, KANSL3, LINS1, CMTM6, GPR108, POLE3, CTCF, BAZ2A, TADA3, CLCN7, MAOB, PUM3, ITGA5, EPSTI1, PGK1, PIGK, BRD3, STXBP3, PMS1, HDAC8, NPL, RHD, JMJD8, BABAM2, CDC42SE2, VCP, BIRC2, ZC3H7A, UBE2B, RANBP1, DNAJC2, TCTA, MT2A, CD96, RNF10, TXNL1, TTC33, MAP7D3, CALM2
Column: mmc3.xlsx-Table_S2D-Table_S2D_-_Biomarker_RNA_Panel_Glioblastoma_versus_Multiple_Sclerosis_Related_to_figure_1

Genes (194): RNF216, CALM2, TTC33, RNF10, ENO1, G3BP1, TPCN1, IL32, MAOB, DGKD, WFDC1, LARP4, PFKP, SAR1A, MT2A, TSPYL2, MTMR10, JMJD8, DDX60, CMTM6, AHCTF1, PRKAB2, CTCF, MKLN1, SANBR, ULK3, FBXL3, MADD, CCDC90B, TM2D1, DOCK10, DPY19L1, AKIRIN2, PTGES3, DEFA3, RAB3GAP2, NPL, DICER1, ZDHHC12, ARAF, MED12, RGCC, COPE, IFT122, UBE3C, TNRC6C, INPP5B, NDUFB6, TUBGCP4, FKBP5, USP22, FLOT1, VCP, RANBP1, ITGA5, N4BP2L2, BAZ2A, MAT2B, ANKRD36C, NR1H2, KANSL3, CD96, STK17A, SOD1, GPR108, SORT1, PFKL, DNAJC2, AKAP7, CD84, RC3H2, FBRSL1, STXBP3, CAMK2D, CHMP2B, ADISSP, RWDD1, DESI1, STRN, PHC2, UBE2G1, DHCR7, DMAC2L, HPSE, HNRNPAB, TADA3, INPPL1, H4C8, PLAC8, MAGT1, UBN1, TXNL1, CLCN7, PMS1, CA1, STRN3, RALBP1, CCAR1, ATP5MK, PIGK, BBX, ACTR3, DENND3, TBC1D25, BABAM2, COL6A3, RHD, EPSTI1, LINS1, STAT3, VRK3, AKR7A2, PDS5B, GNA12, SOD2, EMC2, SCAMP2, STAT5B, AHSA1, MFNG, EIF3J, KATNAL1, NID1, MYOF, SKIC3, LSMEM1, IRF2, GINM1, MAP7D3, GASK1A, ADH5, PARP14, FHOD1, TBC1D9B, GRB2, CDC42SE2, TMEM63A, KLHDC3, PDE2A, IFT74, UBXN4, ANXA11, PAPSS1, ZC3H7A, MAN2B1, BIRC2, UBE2B, BRD3, TCTA, CBX3, GRK6, UBC, CD47, MACF1, COX4I1, THEM5, RIOK1, C1orf87, RAD23B, MPC1, PKHD1L1, ADD1, LTAP1, ATP8A1, UBA1, RNF145, RPS27L, RPAP3, HDAC8, PGK1, ICE2, KLF6, NIPAL3, SLC2A8, ITGB3BP, CNN2, BUD31, IFI6, RTN1, PUM3, STARD7, FLII, GRSF1, PSMA3, RBM23, FAM110A, CTSW, ANXA3, TBC1D22A, CCDC82, POLE3, RARS2, CNPPD1, CHMP1A
Column: mmc3.xlsx-Table_S2D-Unnamed_1

Genes (196): BBX, PARP6, CTR9, TPM2, GPAA1, MYCBP2, WDR45B, LASP1, GBF1, CSPP1, SEC24D, SMG5, S100A12, PSME3IP1, UBE2G1, POLG, RAB3GAP2, SEC63, VPS36, GHITM, RPAP3, GYG1, HSD17B3, GLS, BRD7, MRPL51, QPCT, CARD8, NUP50, CCT5, ANXA4, FLOT1, IPCEF1, LAMTOR2, CNN2, BRD4, NONO, IL16, KAT6A, RNF40, CC2D1B, TMEM204, CAMK2D, CD69, SLC75A1, SLC30A5, YIPF6, DENND6B, KLHDC3, LTAP1, PPP1R12C, EZH2, GIPC1, TTLL7, NCOA2, ZMYM4, CARD16, IFT57, CBX3, VWA5A, MAOB, USP31, PSMC4, IRAG1, ITGA6, CPEB2, PUM2, DYSF, IPO11, RAD21, ARRB2, ANXA3, SECISBP2L, ME1, GINM1, GBP1, PSMC5, VEZT, BCAP29, MYEOV, NDUFC1, DCTD, UBE2R2, MARCHF6, CASP4, LPXN, RAD23B, SLC71A1, MFSD11, RCOR3, ATP6AP2, PFKP, TNIP2, PDXDC1, SNX6, CASC3, C1orf87, PTEN, VBP1, HNRNPA2B1, PPP1R2, WDR48, UGGT1, C2CD2L, PGM2L1, CD84, DEFA3, CCNDBP1, EXOC6, ARIH2, SDHA, HINT2, GATAD2A, TPCN1, SLC25A43, ORC3, AKR7A2, CAPN11, FAM120A, PF4V1, ALG8, UBTF, KALRN, CDK2AP2, HLTF, AFTPH, TGOLN2, PIGK, CA1, UBA1, CREG1, DICER1, GIT1, ADGRE1, ATP5MF, CNDP2, FKBP3, TBC1D5, NAPB, PLCH1, PABPC1, USP25, HPSE, SENP1, NAMPT, SUSD3, USP8, DPP8, HLA-C, SORT1, ADISSP, L3MBTL1, IMPA2, PRKCSH, WASF1, APPL2, ROGDI, NINJ1, NUDC, AKIP1, FCGR2A, GCA, LYRM1, CNN1, MS4A7, MYO5A, RBBP7, ITGAE, LMBR1, NBEAL2, EFR3A, TRAPPC3, WDFY1, KATNAL1, TRUB2, LCMT1, CD163, CPQ, USP20, HDLBP, RILPL2, CAV2, PHC2, MLEC, GOLM2, REEP5, FKBP5, ABHD12, CD96, ESD, BROX, SURF4, STRADB, DDRGK1, DHCR7, ABCF1
Column: mmc3.xlsx-Table_S2E-Table_S2E_-_Biomarker_RNA_Panel_Glioblastoma_versus_Asymptomatic_healthy_controls_Related_to_figure_1; mmc3.xlsx-Table_S2E-Unnamed_1

Genes (257): ANKH, PRKAB2, SEPTIN6, ATP6V1B2, MICU1, SORL1, CARS2, CEP290, ENY2, UBR2, CSNK1G2, PPP1R2, TATDN3, PITPNC1, C1orf87, MAPK8IP3, CSNK1G3, CRYM, ARHGDIA, PLEKHM2, TPRKB, MBTPS1, RNF141, ALOX12, FSTL4, VARS1, NFKBIA, EMB, JARID2, PSME3, MMS19, PIK3C3, USP19, ATP11B, SULT1A1, MALT1, LARS1, PDAP1, RB1, WFDC1, KMT2A, TSPO, TGOLN2, MRPS5, FKBP5, PARP1, EIF3B, NELFCD, MLC1, LIMS1, GBA2, GLYR1, SETD3, EIF3I, EXOC5, ITSN2, DHCR7, CKAP2, SAV1, CCDC66, OSBPL8, PIM1, UROD, CNN1, FCGR2A, UBXN11, PSMF1, TXNDC17, TPCN1, NKIRAS2, SPI1, CCM2, UBE2L3, LCK, CLK3, TMC8, PSMC4, TMEM70, ITGA2, IRAK4, PSMC2, SLC30A5, RABGAP1L, IRAG1, CCDC7, ZMYM4, GSN, CEP120, TPM3, CST7, SCN1B, PRKCB, MSH3, ENO2, CLEC1B, IL2RG, LAPTM5, CD2, STK17B, FLACC1, PGM2L1, IFNGR1, CD47, BAD, COMT, DHX30, GTF2B, GZMA, PSMC5, SMAP2, CCNG1, FYB1, CMAS, MAN2A1, CORO1C, DNAH12, TYROBP, DNMT1, S100A11, PDCD5, PSMG2, KALRN, CCDC175, ARHGAP18, VPS13A, MAP3K1, BLOC1S6, S100A12, ANKRD36, KLF2, RAB21, WDR45, ATXN10, KCTD18, MNDA, SFT2D1, ERGIC3, TTN, TFDP1, IL2RB, ANKRD36C, GNA15, SSH1, CCDC92, ADI1, SP100, EIF4EBP2, ZNG1A, RAB13, PRDX2, KIF20B, FKBP1A, MFNG, PNN, PSIP1, NOP53, PARP12, MED15, TAF12, LGALS3, EPRS1, ERICH1, SREK1, HABP4, ANKRD12, INPP5A, TKFC, UBR4, RPS6KA3, ELP2, GTF2F1, ALDH9A1, LRRK2, FAM177A1, ERAP2, RIOK3, RAB32, MLLT3, BIRC2, EHBP1, RIOK1, MADD, TCF4, PHC2, SECISBP2L, BET1, PPP1R15A, CHMP1A, ZC3H6, WDFY1, ORMDL3, ACER3, CHMP6, WDR43, PKN1, CENPU, PRIMPOL, CUL4A, PTPN2, IMMT, EIF2A, SIGIRR, DECR1, LAMP1, CCSER2, BTAF1, PPFIA1, IGF2BP3, FECH, THOC1, GOLT1B, BLVRB, TIA1, DAD1, BCL2L1, S100A8, QPCT, SLC38A1, PPP1CC, AKAP9, CREG1, MYO5A, MAP4K1, CPD, SFSWAP, TACC3, TUFM, PCMT1, KLHL35, DIAPH2, MAP1A, UBE2C, PLCH1, THUMPD1, ATP6V1H, SPIDR, CPEB2, MARCHF8, APEH, SOD1, SREBF2, FOXJ2, TNFRSF1A, GBP2, GNAZ, PTPN22, STAT6, SRGN, CTSC, KRI1, RASAL3, ANKIB1, EGLN3, PLBD1, PRF1, SYNE1, UTP6
Column: mmc3.xlsx-Table_S2F-Table_S2F_-_Biomarker_RNA_Panel_Progressive_versus_non-progressive_Related_to_figure_2

Genes (258): EIF3I, NKIRAS2, EMB, PSMC5, ERAP2, CENPU, CRYM, RIOK1, KLHL35, TPRKB, RB1, STK17B, TCF4, PARP12, FKBP5, CHMP1A, CLEC1B, PSMC4, DNMT1, ATXN10, PPP1R15A, KIF20B, TMC8, UTP6, SYNE1, MLC1, UBXN11, FYB1, MICU1, IRAG1, GTF2B, USP19, UBE2L3, S100A8, EIF2A, RAB32, KMT2A, EIF4EBP2, CPEB2, MALT1, MAPK8IP3, QPCT, MRPS5, SSH1, TTN, FOXJ2, PDCD5, ANKRD12, PLEKHM2, TXNDC17, TFDP1, ITGA2, COMT, CCSER2, PPP1CC, EIF3B, PHC2, DHCR7, THOC1, PARP1, IL2RB, ENO2, SRGN, VARS1, EXOC5, GBA2, LAPTM5, RAB13, UBR2, GOLT1B, TGOLN2, VPS13A, PSMG2, FAM177A1, ZMYM4, C1orf87, ADI1, ATP11B, MFNG, CCDC92, RPS6KA3, ARHGAP18, PGM2L1, RAB21, TUFM, FECH, KLF2, IRAK4, INPP5A, PKN1, TMEM70, CEP290, CORO1C, FKBP1A, FSTL4, CUL4A, TAF12, SREBF2, SORL1, PTPN2, BIRC2, IL2RG, ACER3, MAP3K1, TIA1, SLC30A5, LCK, CSNK1G3, CSNK1G2, PSME3, ANKRD36C, MAN2A1, S100A12, NOP53, GLYR1, MAP4K1, ANKH, CREG1, PNN, PITPNC1, TYROBP, HABP4, PSMF1, LIMS1, SIGIRR, AKAP9, PRDX2, CNN1, MED15, SMAP2, UROD, SCN1B, ATP6V1B2, CCDC175, FLACC1, PLCH1, CARS2, NELFCD, SPIDR, WDR45, THUMPD1, RABGAP1L, ITSN2, WDR43, TKFC, PIM1, CCNG1, SPI1, GNA15, ERICH1, GTF2F1, ARHGDIA, EGLN3, IMMT, EHBP1, PRIMPOL, CYFIP1, DHX30, OSBPL8, SFT2D1, PPFIA1, PIK3C3, ATP6V1H, MAP1A, GBP2, CKAP2, TSPO, STAT6, ANKRD36, CMAS, PDAP1, SAV1, MYO5A, GNAZ, SP100, BLOC1S6, MADD, ELP2, RNF141, BCL2L1, SREK1, MMS19, TNFRSF1A, KALRN, ALOX12, CHMP6, PPP1R2, BLVRB, UBR4, MNDA, MBTPS1, ENY2, FCGR2A, RASAL3, SULT1A1, ORMDL3, JARID2, CCDC7, ALDH9A1, IFNGR1, PRF1, UBE2C, PRKCB, KRI1, LGALS3, TPCN1, DDX52, SETD3, CD2, PLBD1, DNAH12, DECR1, SFSWAP, ANKIB1, NFKBIA, IGF2BP3, RIOK3, LARS1, CCDC66, WDFY1, LRRK2, S100A11, MARCHF8, TACC3, PTPN22, PSIP1, BTAF1, GSN, SOD1, ZNG1A, CEP120, EPRS1, DIAPH2, PCMT1, CST7, TPM3, CLK3, CTSC, CPD, MLLT3, WFDC1, PRKAB2, ERGIC3, ZC3H6, SLC38A1, BAD, LAMP1, APEH, MSH3, PSMC2, CCM2, KCTD18, BET1, DAD1, SECISBP2L, TATDN3, CD47, GZMA
Column: mmc3.xlsx-Table_S2F-Unnamed_1

Paper: PMC7576690
